Paper: PMC11334356
Source: Rummagene, which extracts columns of genes from supplementary tables. Genes are given as human symbols even where the study used another organism, and not in the table's order.

Column: 12886_2024_3584_MOESM2_ESM.xlsx-Protein_quant-Gene_name
Genes (971): A1BG A2M A2ML1 ABHD14A ABI3BP ACAN ACAT2 ACHE ACP2 ACP3 ACTA1 ACTB ACTBL2 ACTN4 ACTR2 ACTR3 ADA2 ADAM10 ADAM15 ADAM22 ADAM9 ADAMTS1 ADAMTS5 ADARB1 ADGRB2 ADGRL1 ADGRL3 ADIPOQ AFM AGA AGRN AGT AHNAK AHSG AKAP9 AKR1B1 AKR1B10 ALCAM ALDH1A1 ALDH9A1 ALDOA ALDOC AMBP AMY1B ANG ANGPTL1 ANGPTL7 ANXA1 ANXA2 ANXA4 ANXA5 ANXA8L1 APCS APLP1 APLP2 APMAP APOA1 APOA2 APOA4 APOC1 APOC2 APOC3 APOD APOE APOF APOH APOL1 APOM APP ARG1 ARPC4 ARSA ARSB ARSG ASAH1 ASAH2 ASPH ASPRV1 ATF6B ATP5F1B ATP6AP1 ATP6AP2 ATP6V1B2 ATRN AXL AZGP1 B2M B3GALNT1 B3GAT3 B3GNT2 B4GALNT1 B4GALT1 B4GAT1 BASP1 BCAM BCAN BCHE BGN BLK BLMH BMP7 BPNT2 BTD BTN2A1 C1QA C1QB C1QC C1QL1 C1QL2 C1QTNF3 C1QTNF5 C1R C1RL C1S C2 C3 C4A C4B C5 C6 C7 C8A C8B C8G C9 CA1 CA10 CA11 CA14 CA2 CACHD1 CADM1 CADM2 CADM3 CADM4 CALM1 CALML3 CALML5 CALR CANX CAPG CAPN1 CAPZA1 CAPZB CARD18 CARHSP1 CARTPT CASP14 CAT CBR1 CCN2 CCT8 CD14 CD163 CD200 CD44 CD55 CD59 CD5L CD99L2 CDH1 CDH11 CDH12 CDH13 CDH2 CDH4 CDH5 CDHR1 CDON CFB CFD CFH CFHR1 CFHR2 CFHR3 CFHR5 CFI CFL1 CFP CGREF1 CHADL CHGA CHGB CHI3L1 CHL1 CHRDL1 CHST1 CHST10 CLEC3B CLIC1 CLN5 CLSTN1 CLSTN2 CLSTN3 CLTC CLU CLUL1 CNDP1 CNMD CNTFR CNTN1 CNTN2 CNTN4 CNTNAP2 CNTNAP4 COCH COL11A1 COL18A1 COL1A1 COL1A2 COL22A1 COL2A1 COL4A2 COL6A1 COL9A1 COL9A2 COL9A3 COLEC12 COMP CORO1A COTL1 CP CPA4 CPA6 CPAMD8 CPB2 CPD CPE CPN2 CPQ CPVL CRABP1 CRABP2 CREG1 CRHBP CRIM1 CRISP3 CRTAC1 CRYAA CRYAB CRYBA1 CRYBA2 CRYBA4 CRYBB1 CRYBB2 CRYBB3 CRYGC CRYGD CRYGS CRYM CSF1R CSPG5 CST3 CST6 CSTA CSTB CTBS CTHRC1 CTSA CTSB CTSC CTSD CTSF CTSH CTSL CTSO CTSS CTSZ CUTA CXCL16 CYCS CYP21A2 DAG1 DBH DBI DCC DCD DCN DEFA1 DEFB1 DHRS9 DIPK1C DKK3 DNAJC3 DNASE2 DNER DPP7 DPYSL2 DSC1 DSC2 DSC3 DSG1 DSP DSTN DYNLL1 ECM1 EEF1A1 EEF1B2 EEF1G EEF2 EFCAB14 EFEMP1 EFEMP2 EGFLAM EGFR EIF4A1 EIF6 ELN EMILIN1 ENDOD1 ENG ENO1 ENO2 ENPP2 ENTPD6 EPDR1 EPHA4 ERAP1 ESAM EVPL EXTL2 EYS F10 F11 F12 F13B F2 F5 F9 FABP5 FAM20B FAM20C FAM3C FASN FBLN1 FBLN2 FBN1 FBN2 FCGBP FCGR3A FETUB FGA FGB FGFBP2 FGFR1 FGG FLT1 FN1 FRRS1 FRZB FSCN1 FSTL1 FSTL4 FSTL5 FUCA1 FUCA2 FUT5 FXYD6 GAA GALC GALNS GALNT1 GALNT10 GALNT13 GALNT18 GALNT2 GALNT7 GANAB GAPDH GARS1 GAS1 GAS6 GBA1 GC GDF11 GDI2 GFAP GFRA1 GFRA2 GGCT GGH GLA GLB1 GLO1 GLRX GLTP GLUL GM2A GNGT1 GNPTG GNS GOLIM4 GOLM1 GOLM2 GOT1 GPC1 GPI GPLD1 GPR37 GPX3 GRHPR GRIA4 GRN GSN GSTP1 H1-3 H2AC20 H2BC18 H4C1 HABP2 HAL HAMP HAPLN3 HBA1 HBB HBD HBG1 HEG1 HEXA HEXB HFE HGF HGFAC HLA-C HLA-DRA HLA-DRB1 HLA-DRB5 HNRNPA1L2 HNRNPA2B1 HNRNPD HNRNPM HP HPR HPX HRG HSP90AA1 HSP90AB1 HSP90B1 HSPA13 HSPA1A HSPA5 HSPA8 HSPB1 HSPG2 HTRA1 HYOU1 IDE IDH1 IDS IGF2 IGFALS IGFBP2 IGFBP3 IGFBP4 IGFBP5 IGFBP6 IGFBP7 IGLON5 IL1RAP IL27 IL36G IL6ST IMPG1 IMPG2 ISLR ITGBL1 ITIH1 ITIH2 ITIH3 ITIH4 ITIH5 ITM2B ITM2C IVL JCHAIN JUP KCTD4 KDR KLK10 KLK11 KLK5 KLK7 KLK8 KLK9 KLKB1 KNG1 KPLCE KPRP KREMEN1 KRT1 KRT14 KRT19 KRT2 KRT6B KRT76 KRT78 KRT9 L1CAM LAMB2 LAMP1 LAMP2 LBP LCAT LCE1B LCE3E LCN1 LCN2 LCP1 LDHA LDHB LECT2 LEFTY2 LFNG LGALS1 LGALS3 LGALS3BP LGALS7 LGALSL LGMN LINGO1 LINGO3 LIPA LMAN1 LMAN2 LMNA LMNB1 LOC102724971 LOXL1 LOXL3 LRG1 LRIT1 LRP1 LRP11 LRP2 LRP8 LRR1 LRRC4B LRTM1 LSAMP LSR LTA4H LTBP1 LTBP2 LTBP3 LTBP4 LUM LY6D LYNX1 LYPD5 LYVE1 LYZ MAN1A1 MAN1C1 MAN2A1 MAN2A2 MAN2B1 MAN2B2 MANBA MANEAL MANSC1 MAPK8IP2 MARCKS MATN2 MBL2 MCAM MCFD2 MDGA1 MDGA2 MDH1 MDK MEGF10 MEGF11 MEGF6 MEGF8 MEGF9 METRN MFAP2 MFAP4 MFGE8 MFRP MGAT1 MGAT2 MGAT5 MGP MIA3 MIF MINDY4B MINPP1 MMP2 MMP24 MMRN2 MSLN MSN MST1 MSTN MTPN MVP MX1 MXRA7 MYDGF MYH14 MYH9 MYL6 MYO5C MYOC NACA NAGA NAMPT NBL1 NCAM1 NCAN NCCRP1 NDP NECTIN1 NEGR1 NELL2 NEO1 NETO1 NEU1 NFASC NGFR NHLRC3 NID1 NID2 NLGN1 NLGN4X NME1 NOTCH1 NOTCH2 NPC2 NPTX1 NPTX2 NPTXR NPVF NRCAM NRN1 NRP1 NRSN2 NRXN1 NRXN2 NRXN3 NSG1 NTM NTNG1 NUCB1 NUCB2 NUDT5 OAF OLFM1 OLFM2 OMD OMG OPCML OPTC ORM1 ORM2 P4HB PAM PAPLN PAPPA2 PCDH1 PCDH8 PCDHAC2 PCMT1 PCOLCE PCSK1 PCSK1N PCSK2 PCSK5 PDGFD PDGFRB PDIA3 PDIA4 PDIA6 PEBP1 PEBP4 PEPD PFN1 PGAM1 PGK1 PGLYRP2 PI16 PI3 PIGR PIK3IP1 PIP PKM PKP1 PLA2G15 PLA2G4D PLA2R1 PLBD2 PLD3 PLD4 PLEC PLG PLOD1 PLOD3 PLS3 PLTP PLXDC1 PLXDC2 PLXNB2 PNP PODXL2 POF1B POMGNT1 PON1 PPIA PPIB PPIC PPL PPP1CA PPT1 PPT2 PRADC1 PRCP PRDX1 PRDX2 PRELP PRG4 PRKCSH PRNP PROC PROS1 PROZ PRRT3 PRSS35 PRSS56 PSAP PSMA1 PSMA3 PSMA5 PSMA7 PSMB1 PSMB6 PSME1 PTGDS PTMA PTN PTPRD PTPRF PTPRG PTPRJ PTPRK PTPRN PTPRN2 PTPRS PTPRZ1 PVALB PVR QPCT QSOX1 QSOX2 RAB35 RAB5C RACK1 RARRES1 RARRES2 RBP3 RBP4 RCN1 RCN2 RECK RELN RNASE1 RNASE4 RNASE6 RNASE7 RNASET2 RNH1 ROBO1 RPL12 RPL22 RPLP2 RPN1 RPS15A RPS3 RS1 RTBDN RTN4 RTN4R RTN4RL2 S100A11 S100A14 S100A4 S100A7 S100A7A S100A8 S100A9 S100B SAA4 SAG SARS1 SBSN SBSPON SCG2 SCG3 SCG5 SCRG1 SCUBE1 SDF4 SELENBP1 SELENOF SELENOP SELL SEMA3A SEMA3B SEMA3E SEMA3F SEMA4B SEMA4D SEMA6A SEMA6B SEMA7A SERPINA1 SERPINA10 SERPINA12 SERPINA3 SERPINA4 SERPINA5 SERPINA6 SERPINA7 SERPINB1 SERPINB12 SERPINB13 SERPINB3 SERPINB4 SERPINB5 SERPINC1 SERPIND1 SERPINE2 SERPINE3 SERPINF1 SERPINF2 SERPING1 SERPINI1 SET SEZ6 SEZ6L SEZ6L2 SFN SFPQ SFRP1 SFRP2 SFRP4 SGCE SHBG SHISA5 SIAE SIRPA SLC38A10 SLC39A10 SLC3A2 SLIT1 SLITRK1 SLPI SLURP2 SMPDL3A SNED1 SOD1 SOD3 SORCS1 SORL1 SORT1 SPARC SPARCL1 SPOCK1 SPOCK2 SPOCK3 SPON1 SPON2 SPP1 SPRR2A SPRR2D SPRR2E SPRR2G SRGN SRPX ST6GAL2 ST6GALNAC5 STAT1 STC2 SULF2 SYNPO2 SYPL1 SYT7 TAC3 TADA2B TALDO1 TCN2 TCP1 TECTB TF TFPI TGFB2 TGFBI TGFBR2 TGFBR3 TGM1 TGM3 TGOLN2 THBS4 THSD4 THSD7A THY1 TIMP1 TIMP2 TIMP3 TKT TMED4 TMEM106B TMEM132A TMEM132C TMEM198 TMSB10 TMSB4X TNC TNFRSF12A TNFSF13 TNMD TNR TNXB TPI1 TPM3 TPP1 TPT1 TRAP1 TREX2 TRH TTR TUBA1A TUBA4A TUBB TUBB4B TWSG1 TXN TYMP TYRP1 UBA52 UBE2N UCHL1 UNC5C UQCR10 VASN VCAN VCL VCP VDAC1 VDAC2 VGF VIM VIP VIT VLDLR VMO1 VNN1 VSTM2A VSTM2B VTN VWA1 WFDC2 WFIKKN2 WIF1 XYLT1 XYLT2 YIPF3 YOD1 YWHAE YWHAQ YWHAZ

Column: 12886_2024_3584_MOESM3_ESM.xlsx-PMvscontrol-Unnamed_2
Genes (77): ABI3BP ACTA1 ACTB ALDOA ANXA4 ANXA5 APLP1 BCHE C1QB C1QC C1R CA10 CADM2 CD14 CD163 CD55 CLIC1 CNTFR CNTN1 CNTN4 CNTNAP4 CRYGD CSTB DBI EEF1A1 FGFBP2 GFRA2 GNPTG GOLIM4 GRIA4 H2BC18 HNRNPA2B1 HSPG2 KREMEN1 LCP1 LDHB LGALS3BP LINGO3 LRP11 MAN2A1 MAN2A2 MYH9 NECTIN1 NEGR1 NEO1 NME1 NPVF NRCAM PAPPA2 PGAM1 PGK1 PLA2G15 PLBD2 PLXDC2 PPIB PRDX1 PTPRD RARRES1 SCRG1 SEMA4B SEMA7A SERPINA3 SEZ6 SEZ6L2 SLC3A2 SPOCK2 SPOCK3 TALDO1 TIMP1 TKT TPM3 TUBA1A VCAN VGF VIM XYLT1 YWHAZ
